Paper: PMC4085066
Gene lists read by software from the paper's tables and supplementary files (Rummagene). Names were converted to human gene symbols, whatever the organism studied; row order is not kept.

Column: pone.0100314.s004.doc-0-Name
Caption: (ENDOG), cytochrome c (cyto-c), glutathione peroxidase (GPx), catalase (CAT) and uncoupling protein 2 (UCP2) (**Table S1**)  Primers used in this study for real-time PCR experiments.(DOC)  Click here for additional data file
Genes (5): GAPDH, SOD1, ENDOG, CAT, UCP2
